Paper: PMC5048413
Source: Rummagene, which extracts columns of genes from supplementary tables. Genes are given as human symbols even where the study used another organism, and not in the table's order.

Column: 12863_2016_440_MOESM1_ESM.xlsx-PSG-Bufo-Unnamed_1
Genes (25): ACSM3 ALDH8A1 APBA3 ARMC2 B4GALNT2 CCDC22 CTBS CWF19L2 F12 FKTN GSTO2 ITIH3 ITLN2 JOSD1 MGLL PHLPP1 PHYH PSMB8 RPL3L SCLT1 SF3B3 SNX10 TACC2 VNN1 WSCD1

Column: 12863_2016_440_MOESM1_ESM.xlsx-PSG-Rana-Unnamed_1
Genes (29): AADAC ACBD3 ANKRD13A ATP2B1 CASK CEL CPS1 H2AC1 HTATIP2 IFT122 LIPA LRRC28 MGAT2 MMP13 MOV10 PHGDH PIK3CB PPOX RNF150 RPL4 RPS17 SLC25A18 SNX6 SOCS4 TBL3 UGT2A1 USP5 ZDHHC12 ZNF383

Column: 12863_2016_440_MOESM2_ESM.xlsx-Sheet1-Unnamed_1
Genes (89): ABAT ACTN4 ADA ADAM17 ADM AKT1 ALB ALDH2 ALDOC ANGPT1 APOE ARG2 ARNT ARNT2 ATP1B1 BIRC2 CAMK2D CAPN2 CASP1 CDKN1A CHRNB2 CLDN3 CPS1 CREBBP CXCR4 CYB5R4 CYP17A1 CYP26A1 CYP2C18 CYP2U1 CYP4F2 CYP8B1 DDAH1 DDAH2 DDIT4 EGFR EGLN1 EGLN2 EP300 EPAS1 EPHX2 ERCC3 GCH1 GDPD3 HAAO HIF1A HMOX2 HSP90AB1 INSR ITPR1 JAG2 MMP14 MMP2 NF1 NOS3 PAFAH2 PDGFA PDGFRA PIK3C2A PIK3C3 PIK3CA PIK3CB PIK3R2 PIK3R3 PLAT PLB1 PLCG1 PLCH1 PLOD1 PLOD2 PRKAA1 PTEN PTK2B PYGM RYR1 SERPINA1 SLC8A1 SMAD9 SOCS3 SOD2 SOD3 STAT5B TFRC TGFB1 THBS1 TXN2 VHL VLDLR XRCC1
